Gene lists read by software from the paper's tables and supplementary files (Rummagene). Names were converted to human gene symbols, whatever the organism studied; row order is not kept.

Genes (73): CCL25 PLAU CXCL6 HGF CXCL8 KITLG CXCL11 MMP1 NGF IL18 TGFA AXIN1 TNFSF11 LTA DNER CST5 MMP10 SLAMF1 CCL23 CCL19 CD244 SIRT2 LIFR CCL11 CXCL1 CSF1 CXCL9 SULT1A1 IL17C VEGFA FGF19 CCL13 CASP8 EIF4EBP1 FLT3LG TNFRSF9 CCL8 TNFSF14 CXCL10 ADA FGF23 GDNF CD6 TNFRSF11B CX3CL1 IL7 CCL28 CCL7 IL15RA CD274 CCL20 CCL3 CD5 IL18R1 IL12B CXCL5 IL10RA TGFB1 S100A12 TNFSF10 IL6 FGF21 OSM IL17A NTF3 STAMBP IL10 CDCP1 CD40 IL10RB TNFSF12 FGF5 CCL4
Column: ijms-23-03488.nxml--Unnamed_1
Caption: feature selection using the Boruta method (Figure 4), d = 19 proteomic markers remained (**Table 3**)  Details of the d = 19 proteins selected in a first computed ABC analysis that evaluated the counts at which each protein was among the selected features in 1000 Boruta feature selection analyses (Figure 4) on randomly drawn 2/3 of the data sets, aimed to identify the most relevant proteomic markers for assigning a patient to the subgroup with nerve injury but no neuropathic pain (non-PPSNP) or to the subgroup with nerve injury and neuropathic pain (“PPSNP”). The frequency occurrence in the set of selected features in the Boruta analysis is given in descending order. The p-values of group differences, calculated in the raw untransformed data, are the result of Mann-Whitney U tests [26,27], whereas the effect sizes of the group differences, quantified as Cohen’s d [44]. P-values in bold letters indicate significant effects for better visibility. Positive values indicate that the protein marker was observed at higher concentrations in the patients with neuropathic pain “(PPSNP”). The four consecutive ABC analyses reduced the feature set from the initial d = 19 proteins (all table) to finally d = 2 proteins (top two proteomic markers). The proteins are named as in the Proseek panel for consistency. Please refer to Table 1 for standard protein namesCD244 molecule0.490.2030.0229339297243241CCL25IL10PLAUCCL4DNERSTAMBPCCL23CST5CCL11FGF23

Genes (10): PLAU FGF23 CST5 DNER STAMBP CCL25 CCL23 IL10 CCL4 CCL11
Column: ijms-23-03488.nxml--Group_Difference

Paper: PMC8998280
